Source: Rummagene, which extracts columns of genes from supplementary tables. Genes are given as human symbols even where the study used another organism, and not in the table's order.

Genes (8): MYC, C10orf90, PAPPA, DMD, WWOX, FHIT, RET, PRKN
Column: ijms-13-11974.nxml--CACG
Caption: FISH mapping. However, only a few of CFSs have been molecularly mapped to date (**Table 1**)  CACGs and molecularly mapped CFSs involved in cancernot validatedFHITPARK2MET, TESTINMYCPAPPAFATSRETWWOXDMD

Paper: PMC3472787
